Paper: PMC5951806
Source: Rummagene, which extracts columns of genes from supplementary tables. Genes are given as human symbols even where the study used another organism, and not in the table's order.

Column: 41467_2018_4343_MOESM4_ESM.xlsx-Merged-Gene_Symbol
Caption: analyses showed the selective labelling of Hsp90, we more carefully evaluated off-target proteins of **1**  Supplementary Data 1
Genes (52): ATP1A1, TUBB, TKT, HSPD1, PCYOX1, TUBB4B, TUFM, HSP90B1, UQCRC1, P4HB, DSP, GAPDH, ALB, CPT1A, ACTB, ATP5F1A, SLC25A13, PHB2, SLC25A5, ACLY, SND1, LDHA, RAN, ABCC5, HADHA, CS, ACADVL, FASN, HSPA8, TFRC, ALDOA, SLC3A2, ATP5F1B, HSPA9, DHRS2, PKM, HSP90AB1, LDHB, DECR1, TRAP1, HSP90AA1, NPEPPS, SLC19A1, TUBA1B, EEF1G, SLC25A6, VDAC2, PRDX1, G6PD, ALDH1A3, ASS1, EEF1A1

Column: 41467_2018_4343_MOESM4_ESM.xlsx-Exp1-Gene_Symbol
Caption: analyses showed the selective labelling of Hsp90, we more carefully evaluated off-target proteins of **1**  Supplementary Data 1
Genes (41): ALDH1A3, TUBB, PRDX1, TUBA1B, HSP90B1, ACTB, RAN, SND1, FASN, CPT1A, ACADVL, G6PD, SLC3A2, SLC25A5, PHB2, GAPDH, ALDOA, PCYOX1, CCT8, P4HB, TUBB4B, SLC25A6, ABCC5, DECR1, DHRS2, ALB, EEF1G, VDAC2, ATP1A1, HSPA8, HSP90AA1, TKT, HADHA, ATP5F1A, LDHA, TFRC, LDHB, PKM, HSP90AB1, EEF1A1, NPEPPS

Column: 41467_2018_4343_MOESM4_ESM.xlsx-Exp2-Gene_Symbol
Caption: analyses showed the selective labelling of Hsp90, we more carefully evaluated off-target proteins of **1**  Supplementary Data 1
Genes (49): ACADVL, UQCRC1, TUBA1B, PRDX1, LDHB, ABCC5, HSPD1, G6PD, HSPA8, EEF1A1, P4HB, ACTB, ALDOA, SLC19A1, NPEPPS, DDOST, DHRS2, GPI, HSP90AA1, TKT, SLC16A3, ATP5F1B, TUBB4B, TUFM, ACLY, SLC25A6, SLC25A5, ATP1A1, RAN, TUBB, ALB, HADHA, HSP90AB1, ACTN4, PKM, RPN1, DSP, SLC3A2, SLC25A13, LDHA, MAL2, FASN, SLC25A3, HSP90B1, TFRC, ATP5F1A, DECR1, CS, GAPDH

Column: 41467_2018_4343_MOESM4_ESM.xlsx-Exp3-Gene_Symbol
Caption: analyses showed the selective labelling of Hsp90, we more carefully evaluated off-target proteins of **1**  Supplementary Data 1
Genes (47): ALB, MAL2, HSPA9, ATP1A1, HSP90B1, PRDX4, ALDH1A3, UQCRC1, ALDOA, DHRS2, TRAP1, SLC25A3, NPEPPS, TUBA1B, VDAC2, HSPD1, TKT, ATP5F1A, PKM, ACLY, HSPA8, FASN, EEF1A1, SLC19A1, SND1, CPT1A, HK1, HSP90AA1, SLC25A5, ACADVL, SLC16A3, ABCC5, GAPDH, HSP90AB1, SLC3A2, HADHA, ACTB, TUBB4B, PRDX1, P4HB, LDHA, RAN, RPN1, TUBB, PCYOX1, DSP, SLC25A6
